Paper: PMC11084170
Source: Rummagene, which extracts columns of genes from supplementary tables. Genes are given as human symbols even where the study used another organism, and not in the table's order.

Column: ijms-25-04967.nxml-Table_2-Metric
Genes (12): ADRB1, COMMD3-BMI1, FGF17, GRM2, IRX1, LIN28B, NXPH1, PITX2, POLA1, PRB1, SCGN, ZIK1

Column: ijms-25-04967.nxml-Table_2-Ensembl_Gene_ID
Genes (11): ADRA2A, ADRB1, COMMD3-BMI1, FGF17, GRM2, IRX1, LIN28B, NXPH1, PITX2, SCGN, ZIK1

Column: ijms-25-04967.nxml-Table_5-Ensembl_Gene_ID
Genes (15): ACSL5, BEND7, CHRM4, GRM2, HIF1AN, IL1R1, LMTK3, MAPKAPK3, NISCH, NPFFR1, NRG2, PDCD1LG2, PRUNE2, RNF180, TDRD10

Column: ijms-25-04967.nxml-Table_5-Gene_Symbol
Genes (14): ACSL5, BEND7, CHRM4, GRM2, HIF1AN, IL1R1, LMTK3, MAPKAPK3, NISCH, NRG2, PDCD1LG2, PRUNE2, RNF180, TDRD10
